Source: Rummagene, which extracts columns of genes from supplementary tables. Genes are given as human symbols even where the study used another organism, and not in the table's order.

Genes (633): SERPINF2 CASS4 MSN F13A1 SYTL4 KRT6C SQOR CAT AHSG OLA1 C3 CORO1A LY6G6F PYGB ARPC5 ATP2A3 G6PD FGA MYO18A CCT4 SLC4A1 APOA1 KRT6B HACD3 CCT3 SLC25A3 FASN CERS2 ALB LRRFIP1 PARVB DENND2C ANK1 LTBP1 NPM1 CFL1 RTN4 SERPINB12 F8 CALR SEC22B SKAP2 KRT78 ARHGAP45 KRT2 VAPA SACM1L SBSN SLAIN2 KIF2A SELP SERPINB1 PCYOX1L LYZ DDOST RAB6B GC TMEM109 IMMT LTB4R ENO1 ADD1 RAB7A CAVIN2 GDI1 KRT85 ATP5F1B ALAD GNB5 RABGAP1 SLC25A1 CLIC1 KIF14 ARG1 TUBA4A CPT1A PKP1 TNFAIP8 PRKCSH ALOX12 FERMT3 TJP2 PDLIM7 TPM4 SLC25A5 SRGN DNM1L MDH2 VPS37A PGRMC1 KRT13 AMPD2 IDH2 TGM1 RAB32 ACADVL VDAC3 GPX1 SMIM1 DPYSL2 HRG CD82 PGK1 IGL ITIH1 CD226 WDR1 CTSD ANXA5 TUFM ESAM AKR7A2 ACLY RSU1 FRYL HSPD1 HSD17B4 APOC4 RAC1 TMBIM1 ATP6V1A MEPCE BCAP31 TGM2 KRT27 ECH1 NEXN ILK ARHGAP6 LYN KRT1 RPN1 S100P ITGB1 VTN DSC1 PDLIM1 CSTA STX11 DIAPH1 STK24 FHL1 C1R GP5 CNN2 PRDX4 TUBB8 ME2 PAICS SELENOP COX4I1 CLTC KRT17 UGP2 HRNR PRKACB FCN3 PIP UBR1 LAMP1 HADH CRKL TGM3 SOD2 GPNMB SNAP23 IST1 TMED9 HLA-A PFKP EMD HSPB1 PRDX6 FCER1G ANXA7 ATP5F1A CLINT1 ALDH16A1 CD151 CLDN5 KRT84 GSTO1 FGB LRRC15 LBP CAP1 P4HB APOA5 APOB GNAZ SERPINA1 CASQ1 FLOT1 SPTB YWHAG ARPC3 VPS35 EHD3 CTTN CHD3 HP PDE5A DUSP3 RAB27B FYB1 ARRB1 PDLIM5 CS EMILIN1 CAND1 COPB2 RNASEH2A CFB ANXA11 KRT14 OSTF1 SERPING1 CYFIP2 TMOD3 MAOB KRT9 CYP2B6 PLTP NAP1L1 ATP6V0C PCYOX1 RASGRP2 NCKAP1L HADHA ESYT2 ANO6 ATP5PB C5 ATP5MK PRKG1 KRT6A TPI1 PRSS3 PRDX5 PLP2 FLII HSDL2 PDIA6 GP1BB GDI2 C9 LDHB SNCA SLC44A1 YWHAZ GOT2 UBASH3B DSG1 FLOT2 EEF1G HSPE1 SFN CALD1 NIPSNAP3A CANX LGALS3BP VIM PSMD12 ITGA6 HBB KRT10 RTN2 CCT2 WDR44 PTGS1 RAP1GAP2 SPCS2 TPM3 EHD1 FCGBP TUBB TWF2 RAB8A MYH9 PPIB PPIF ACTR2 GP1BA VCP C1QA ROCK2 DBNL CKAP5 MMRN1 CD9 LHFPL2 APOA2 BSG TMED10 YWHAH LIMS1 CCSER2 COL6A3 PTPRC RBM44 LGALS7 TNC SYNE2 APOC3 CSK PRG4 PLG ARAP1 HSPA5 PPP2R1A SCCPDH POF1B MYADM PRKAR1A YWHAB DAAM1 FLG2 KRT34 AZGP1 F5 ALDOC GNA13 ARHGDIB ADAMTS13 ARHGAP1 SAA2 KRT5 SMTN ARHGAP18 VCL RAB10 THBS1 PECAM1 ETFA INF2 UBA7 ITPKA PSMA3 KALRN TAGLN2 ANPEP MYH14 ACTR1A FLG JUP RDH11 DECR1 SCAMP2 PRKCA TTR TSPAN14 ABAT TUBB1 CDC37 PREX1 GGCT CSRP1 RIN3 C9orf43 HSP90AA1 CDSN KRT23 C4BPA PSTPIP2 ENDOD1 TUBAL3 ACTG1 PTPN6 C4A SPTBN5 APOD ANXA4 ARHGDIA CETP CAPZA2 PNP CDC42 TST SSBP1 ACTN1 SPTA1 EZR EPS15 CDS2 RAB18 GPI GSDMA EDC4 ITGA2B ADGRD2 RAB21 RAB1A ACTR3 STX7 CLU GRB2 PZP SDHA HADHB MT-CO2 STXBP2 CMTM5 P2RX1 GAPDH PRDX2 KRT31 RAP2B COPS3 RTN3 CORO1C FABP5 TPM2 HPR NCCRP1 GSTP1 CAMP FHOD1 ITIH4 CC2D1B TF UBE2L3 KNG1 CMTM6 GNB1 CCT6A ACTN4 ITGB3 DSTN KRT4 ESYT1 HPX CAPN1 SPTBN1 GPD2 LDHA VAMP8 ACTB ATP2A2 PIP4K2A HSPA9 PGM1 CAPZA1 CAPZB DBN1 REEP5 KRT35 PTPN12 UQCRC2 GLIPR2 HSD17B10 MYL9 HSP90B1 KRT36 APOC1 ATP5MF SVEP1 GANAB TGFB1I1 TBXAS1 APOC2 PKM KRT33B YWHAE LRBA F11R NME2 KRT77 ALDOA FN1 ARPC4 UBA1 DCTN2 PTPRJ PFN1 RAB2A EPB41 TSPAN9 INPP5A SAA1 TGFB1 CD47 ZMPSTE24 STOM PHB2 DSG4 BIN2 CASP14 PRDX3 KPNB1 ADAM10 DLST HK1 RAB1B CD36 TLN1 TMEM40 SERPIND1 GNG5 EPB42 ARPC2 VWF FGG CA2 ANXA1 CHMP6 C1QBP CCT8 CYFIP1 PGD MYLK KRT19 RPN2 M6PR H4C1 IQGAP2 FKBP1A SAA4 ITGA5 CYB5R3 C1QC C1QB APOL1 ABI1 UNC13D SLC25A11 HDIP1 RTN1 SERPINA3 S100A9 HBA1 ITIH2 PDIA3 COTL1 ITGA2 GSN RSL1D1 CFAP43 TUBA1B MYO1C RASA3 NCKAP1 TSPAN33 AGT COPB1 LPA VDAC1 DLD KRT3 TUBA8 JAM3 CFH PRDX1 LTF PSMD7 CNST SRC HLA-B PON1 ARL6IP5 ARPC1B HSPA4 KIF21A PROS1 APOH A2M PLEC STIM1 MYL6 S100A8 C4B BLMH HSPA8 PRKCB MGST3 ACO2 MAVS CALML5 SLC2A1 PPBP DSP SPTBN4 ATP5F1C STAT3 TCP1 KRT80 HSP90AB1 PPIA FLNA ICAM2 RUFY3 CCT7 APOA4 CD5L DCD CD84 MAPRE2 RAB14 CP FCN2 C4BPB ZYX SERPINE2 CD63 TC2N APOM GP9 VASP VDAC2 JCHAIN STXBP3 DMTN TCF12 FBXO30 APOE CCT5 SLC16A3 RAB5C TXN MLEC ATP5PO ATP5MG COPA PLEK YWHAQ ORM2 TRIP13 NNT DCTN1 RAB6A KRT16 SERPINC1 APCS APP
Column: 41598_2021_2254_MOESM1_ESM.xlsx-Sheet1-Unnamed_6
Caption: patients (n = 3) and healthy donors (n = 3) (Fig. 3A, Supplemental Table **S1**)  Supplementary Table S1

Paper: PMC8611030
